Paper: PMC11320566
Source: Rummagene, which extracts columns of genes from supplementary tables. Genes are given as human symbols even where the study used another organism, and not in the table's order.

Column: jm4c01183_si_004.pdf-4-30_μM_CPX
Genes (38): MRPL30, MRPL17, MRPL42, MRPL18, NDUFA2, DAB2, NDUFA6, ERAL1, FDFT1, MTG1, MRPS28, COQ8B, MRPL45, FADS2, MRPS35, MRPS18B, MRPS9, CYP51A1, TMEM50A, MRPL58, ATF7IP, NDUFA5, MRPL51, MRPL24, MRPL40, MRPS5, MRPL28, DAP3, MRPL3, MRPS22, MRPL19, MRPS15, MRPL43, MRPS23, MRPL11, MRPS18A, MRPS7, MRPS2

Column: jm4c01183_si_004.pdf-4-SB525334_1
Genes (9): COQ8B, NDUFA2, RNASE13, METTL17, MRPL41, MRPL28, NDUFA5, MRPL24, FDFT1

Column: jm4c01183_si_004.pdf-4-Cpd_2
Genes (5): MRPS7, MRPS12, DAP3, FADS2, FDFT1

Column: jm4c01183_si_004.pdf-5-Cpd_2
Genes (12): SLC7A11, SLC1A4, SESN2, AMIGO2, PSAT1, PCK2, VLDLR, PSPH, SLC1A5, DDR2, CTH, ASNS

Column: jm4c01183_si_005.xlsx-Table_S4-Proteins_upregulated_by_10_and_30_µM_CPX
Genes (8): NOCT, MAPT, ZNF428, COL6A3, PDK3, RPS23, CHTF8, RIOK3

Column: jm4c01183_si_005.xlsx-Table_S4-Unnamed_1
Genes (113): ALKBH5, COL4A2, RPL27A, TPI1, TCAF2, KDM5C, AK4, SAMD4A, LDHA, LUC7L3, RAB20, GAPDH, TPD52, PDK1, ADIPOR1, COL6A2, RNASET2, C1QL1, COL11A1, KDM4B, ARL6, GPT2, ZFP36L1, SDHAF2, NDRG1, COL5A2, POLR2H, CDK18, LOXL2, ARFGEF3, NCKIPSD, IRF2BP2, ALDOC, TK1, NID1, CA12, PLOD2, STRBP, COL4A1, DIPK2A, SNTA1, KDM3A, FAM219A, FAM162A, IGF1R, DNAJB2, MPP2, CRYGS, IREB2, CRYBB1, SRSF11, LIMCH1, LOX, COL12A1, ISG20, ANKZF1, ALDOA, RNPS1, PGK2, ERO1A, LUC7L2, U2AF1, COL1A1, PLIN2, CPA4, CRABP2, GLTP, PPP2R5B, DPYSL4, MYO1E, PLEKHA2, MAP2K1, HMG20A, PFKFB4, HERC3, SH3BP4, INSIG2, WEE1, GRB10, FAU, RPS17, BNIP3L, ENO2, CA9, BNIP3, VLDLR, GPI, P4HA1, LTBP4, SLC34A3, RPL24, CCNA2, SLC2A3, TIAM1, DTNA, JUND, COL3A1, PGK1, PCOLCE, SLC2A1, COL13A1, ZBTB21, P4HA2, GBE1, PPP1R14C, EGLN1, AFAP1L1, NAMPT, RRM2, FBXO42, HK2, COL5A1, MAK16

Column: jm4c01183_si_005.xlsx-Table_S4-Unnamed_2
Genes (198): CKB, PTPRF, ANXA5, PPME1, HPS5, PSAP, LUC7L, PFN2, SDK2, DGCR8, ZNF654, SMAD3, CRIP2, RPS27L, TGFBI, COX5A, TMSB10, RRM2B, COBLL1, CACNB3, ARPC3, MPI, SCAI, SMYD2, TFRC, MTR, FAM107B, CLN6, GOLM2, DPY30, CADM1, RNMT, SGO2, ATF1, DPF1, OTOF, STX1A, PAPSS2, GLRX, HPCAL4, NENF, SEC61B, GM2A, SLC30A1, RAB11FIP5, TBC1D9B, OXSR1, TUFT1, TAF9, MAST4, NFATC1, PPP4R2, SCAF4, TTYH3, PPP1R16A, RHPN2, CT45A2, MAP1B, ZRANB2, MYO1B, PLEC, LIMD1, MIDEAS, NUCKS1, BANF1, SDC4, ZC3HAV1L, LRRFIP1, TRADD, LRP6, SEC61A1, SAMD9L, UBE2O, MYO1C, GGCX, ATP1B1, HSPA1A, ZHX2, S100A10, IL32, RNF113A, BCAT1, ANXA4, CORO1C, SERPINB6, PXN, RRBP1, GPRC5A, BRI3BP, PPP1R14B, PAXX, CMIP, TNFAIP3, TMA16, SUCO, FOSL2, SDF2, PTP4A1, S100A11, PGM1, NUDT21, LGMN, HIF1A, H2AZ2, IMPDH1, TCOF1, ABCC1, CNTNAP1, MOB3A, ITGA5, P4HB, FDXR, PPP1R13L, LTBP2, DLG1, GABARAPL1, MXRA7, TLNRD1, CAMK1D, RELL1, ANLN, ARPC1A, MT2A, DNAJC13, C5orf15, PFKL, LTBP1, SELENOH, KMT2C, SELENOS, IMPDH2, RBPJ, MFAP3, SNAP25, SRSF2, CRKL, ENO1, AKAP12, KANK1, RCN1, HMOX1, TUBA3E, SNX33, MYH11, ASPH, ALAS1, UPP1, RPS10, FTSJ1, NAA40, SUPT4H1, TSTD1, NSF, CHD3, NR3C1, ARVCF, NRGN, CNPY3, WDR45B, TAGLN2, PGRMC1, ETS1, CNNM4, CLOCK, ITPRIP, DNASE2, TANC2, FN1, CPSF6, EHD2, CTSL, SREK1, PGAM1, ENSA, SEMA4B, RACGAP1, NINJ1, CHMP5, SMTN, TUBB8, PANX1, HK1, SH3PXD2A, OLAH, MYL12A, FOSL1, PEX26, CRTAP, FOXK2, U2AF2, SYCE1, PLAUR, TRIO, PFKP, GMNN, FBLN1, SEMA7A, ARPP19

Column: jm4c01183_si_005.xlsx-Table_S4-Proteins_downregulated_by_10_and_30_µM_CPX
Genes (15): UBE2C, DPYD, NDC80, HMGCS1, TRAPPC2L, TSC22D1, SNAP23, POLD3, ALAS1, TCF25, CSNK1G1, NDC1, ERGIC3, MICU1, CKS2

Column: jm4c01183_si_005.xlsx-Table_S4-Unnamed_7
Genes (60): PPAT, ENC1, ERAL1, GYG1, NUF2, FADS2, TTC38, GSTM4, CDC25C, ELP1, FASTKD5, FECH, ATPAF1, SIL1, SYF2, PYGL, ELP3, GLUD2, POLE, GYS1, MRPS2, NUSAP1, GRPEL2, UQCC1, SQSTM1, MEIS2, POLD1, POLE2, IMPA2, PYGB, UBE2T, CENPM, HAPLN1, MAGED1, DNAJB14, FAR1, RTF2, SDHB, ISCA2, CLPX, DPH1, CYP51A1, CHID1, PRIM2, EEIG2, GTPBP8, BAG2, FDX1, CDK5RAP1, RTN4IP1, NDUFS8, ATF7IP, ANTXR1, FSTL1, TOR3A, PRAME, NDUFAF4, CEP55, FDFT1, TCAF1

Column: jm4c01183_si_005.xlsx-Table_S4-Unnamed_8
Genes (260): UBE2E3, MICU2, POLG, RBFA, PCF11, MRPL20, PPP1CC, MRPS23, TMEM50A, SSBP1, NEU1, MRPL54, LARS2, MRPL22, NHSL1, ABCF2, GRSF1, OCIAD1, POFUT4, MRPL37, MRPL23, MRPS18A, NDUFA5, MRPL24, MALSU1, NOL10, ULK2, NDUFS1, HDHD5, LAMB1, TPM1, TCEAL4, METTL15, RECQL4, MRPS15, LPCAT3, GFM2, GTF3C3, MRPL17, LMNB1, MRPS28, MRPS22, ABCD3, AARS2, MTCH2, EFR3A, DHX30, TRIM56, FARS2, ETFA, FTL, MRPL15, MRPL2, OSGEPL1, ALDH1L2, MRPS31, TFB2M, GOLGA2, MRPS35, MRPL50, HNRNPL, VWA8, ARHGAP29, PRORP, ACO2, MRPL19, NGDN, COA7, MRPL32, MTG2, TSFM, SUGP2, ICE2, MRPS25, QRSL1, FXR1, MRPS5, PTCD3, UQCRFS1, DAP3, PNPT1, SPARC, GLYR1, MRPL18, CLTA, RPUSD4, PABPN1, UTP3, CAT, SPATA20, NDUFV2, COPRS, CCDC90B, MCCC1, MRPL30, FADS1, ECHS1, MT-CO2, MTREX, EARS2, ABHD10, TUFM, TXN2, JAKMIP3, CLTC, PCDHB11, TAF7, PTPN18, TSPAN6, LIN9, VDAC3, CYCS, CBX2, LBR, MRPL46, CLTCL1, MRPL28, MMP9, DDX5, COQ7, MRPS27, DHRS2, NDUFAF7, NDUFA6, RBM19, OCIAD2, GADD45GIP1, UQCR10, MRPL45, GATC, MRPL9, TSLIG3A, BCKDHB, UQCC2, HNRNPH1, MRPL3, NT5DC3, NOP16, NDUFS7, MVP, SH3D19, MRPL51, MTG1, MTIF2, PDPR, PCCB, BTD, AMIGO2, COQ8B, BEND3, TGOLN2, SYTL4, ATP5MJ, PPIF, MRPS9, MTPAP, ELOVL5, ATP5IF1, FIS1, MRPS16, POLDIP2, ZNF608, COX6C, NDUFA2, MRPL49, YBX1, GFM1, MGME1, GUF1, SHQ1, COX7C, USP22, NOA1, MRPL44, ANKMY2, YARS2, SURF2, NNT, NOL8, NDUFS2, MRPL42, AASS, MRPS30, IVD, IMMT, VDAC2, MRPS34, MRPS6, DNAJA3, MCFD2, DBN1, RCC1L, MRPL21, MRPL13, MRPS18B, TRMT61B, DHCR7, MRPL39, MRPL4, MRPS7, MRPS17, NDUFV3, HNRNPDL, MRPL38, MIEF1, PPP1R9B, MRPS24, SLU7, ABCB7, SLC38A2, DAB2, GTPBP10, COQ6, BMS1, DARS2, EXOSC10, ETNK1, MRPL40, MRPS10, NUFIP2, THUMPD2, GLUD1, CLPP, H1-1, ECH1, IFITM3, GLS, TFB1M, ABAT, MRPL58, MRPL11, EXOSC9, MRPL43, LRPPRC, DHTKD1, ALDH1B1, MTERF3, MRPL1, H1-2, PYURF, C1QBP, FASTKD2, MRPL48, FASTKD4, NDUFV1, RIOX1, TPP2, FAM111B, TK2, BOLA3, FADS3, OXA1L, SQOR, EDIL3, GRIP1, GSTK1, MRPL47, NDUFA10, MRPS21, NFU1
